Source: Rummagene, which extracts columns of genes from supplementary tables. Genes are given as human symbols even where the study used another organism, and not in the table's order.

Genes (15): SLC5A8, SLC16A10, CLDN1, IL6, CCL2, TLR4, SLC6A4, SLC6A19, GUSB, OCLN, SLC15A1, SLC7A6, SLC27A2, SLC7A7, IL10
Column: 13104_2015_Article_1500.nxml--Gene
Caption: 280 nm using the NanoDrop Lite Spectrophotometer (Thermo Fisher Scientific, Waltham, MA). Following isolation, **1**  Gene-specific primers used for RT-PCROCLNCLDN1ZO1ZONULINNFkB1TNFαIFNγIL6CCL2TLR4IL10SLC15A1SLC6A19SLC7A6SLC7A7SLC16A10SLC5A8SLC27A2SLC6A4GUSB

Paper: PMC4589170
